Paper: PMC8750461
Gene lists read by software from the paper's tables and supplementary files (Rummagene). Names were converted to human gene symbols, whatever the organism studied; row order is not kept.

Column: cancers-14-00162.nxml--Antibody
Caption: deparaffinized, treated using heat-induced antigen retrieval, and then incubated with primary antibodies (shown in **Table 3**)  Somatostatin receptor (SSTR) and Ki-67 antibodies and staining protocols used for immunohistochemistryKi-67SSTR1SSTR2 bSSTR3SSTR4SSTR5
Genes (5): SSTR1 SSTR5 SSTR3 SSTR4 SSTR2
